Source: Rummagene, which extracts columns of genes from supplementary tables. Genes are given as human symbols even where the study used another organism, and not in the table's order.

Genes (12): C3, CFB, CFH, CLU, CP, F2, FGA, FGG, FN1, SERPINA1, SERPINC1, SERPIND1
Column: mmc2.xlsx-proteinGroups-Gene_names; mmc2.xlsx-relative_abundance-Gene_names
Caption: Supplemental Table S3

Paper: PMC9538898
